Paper: PMC6198359
Gene lists read by software from the paper's tables and supplementary files (Rummagene). Names were converted to human gene symbols, whatever the organism studied; row order is not kept.

Column: 12864_2018_Article_5153.nxml--Name
Caption: in 80% or more of the models built during cross validation (a total of 5**1**)  Genomic regions used for age predictionADAMTS8ARCARGHGEF10BCL11AC1ORF122C7ORF50CCDC144NLCLIC1DMPKFAM86C1FAM86JPFOXK1FSCNGAPDHGET4GNB2GPANK1GPR45KCNQ1LDLRAD4LMO3LOC100133461MIR22HGMTMR8N10N12N22N23N24N27N30N8N9NCOR2NONENSG1PAX2PITX1PRSS22PTPRN2.3PTPRN2.4PURAPYY2SECTM1SEMA6BSEZ6SLC22A18ASSOHLH1THBS3TNXB
Genes (28): ADAMTS8 ARC BCL11A CLIC1 DMPK FOXK1 GAPDH GET4 GNB2 GPANK1 GPR45 KCNQ1 LDLRAD4 LMO3 MTMR8 NCOR2 NR4A1 NSG1 PAX2 PITX1 PRSS22 PURA SECTM1 SEMA6B SEZ6 SOHLH1 THBS3 TNXB
